Paper: PMC2386802
Gene lists read by software from the paper's tables and supplementary files (Rummagene). Names were converted to human gene symbols, whatever the organism studied; row order is not kept.

Column: 1472-6750-8-42.nxml--Protein
Caption: was carried out using MALDI-ToF MS. All identified proteins had an expectation value of 0.0**1**  Comparison of differentially expressed proteins identified in this study with previous studies on the effect of temperatureVimentinGAPDHLGALS1ACTBPHBTPI1
Genes (5): ACTB, GAPDH, LGALS1, PHB1, TPI1
